Paper: PMC11817878
Gene lists read by software from the paper's tables and supplementary files (Rummagene). Names were converted to human gene symbols, whatever the organism studied; row order is not kept.

Column: 12964_2024_1975_MOESM1_ESM.docx-1-Primary_antibodies
Genes (10): FOXO3, TCEAL1, WIPI2, MAP1LC3B, GAPDH, NRF1, PINK1, MMP3, BNIP3L, MMP13
